Source: Rummagene, which extracts columns of genes from supplementary tables. Genes are given as human symbols even where the study used another organism, and not in the table's order.

Genes (9): RAD51, LIG4, XRCC6, SMC6, PRKDC, NHEJ1, XRCC4, GAPDH, MTHFD2
Column: 12967_2026_7680_MOESM7_ESM.xls-Sheet1-Table_S1_The_primary_antibodies_used_for_western_blot_immunofluorescence_staining_and_immunohistochemistry

Genes (1170): EPRS1, DPP3, CAPZA2, SLC25A6, NUP88, ELOVL5, RPL34, EEF2, TPI1, FAM32A, SRP9, PKN1, RBM15, HSDL2, RNF213, COPG1, CAVIN1, GPI, SLC25A12, PABPC1, ACAA1, IMPDH2, SRPRB, RBIS, VKORC1, RPS20, POLDIP3, SERBP1, NOP53, LMNB1, LDHB, FXR1, TMEM205, NSF, USO1, SEPTIN11, CPT1A, ABCD1, NDUFS5, EIF3L, MTCH2, FAM91A1, U2SURP, CAND1, RPL10A, UFL1, NUCLEOLIN, RIGI, RPL23, SMC6, SRSF11, PRDX4, RPN2, CCDC124, DNMBP, RAN, NSUN4, HNRNPF, PSMA6, RARS1, HNRNPUL2, ARFGAP2, RPL21, ATP6V1H, LARP7, ZNF326, ECHS1, KIF22, CCN1, IRF2BPL, MBD2, ATP5F1B, ORC3, PARK7, OASL, TFRC, BUD31, TAF15, ATP5ME, RDH11, PLIN2, CBX3, CAPRIN1, UTP20, HDLBP, NUP133, TSFM, DDX1, RPS13, COQ6, INA, DERPC, POLR1C, NMT1, RPS17, PSMD11, RBM22, MAP7D1, PPIA, GLYR1, SPATS2L, UTRN, HMGB3, SQOR, TOMM70, RPL30, VWA3A, AP3D1, DMAP1, TRA2B, MTHFD1, HSPA9, EIF4A3, HNRNPR, IGF2BP3, CLIC4, RPS8, KIFC1, RPS15A, POLR2C, RPS28, ADSL, COPA, HSPE1, YME1L1, SF1, SLC25A10, CENPV, SUCLG2, LSM4, EXOSC8, NOP16, GTF3C5, HSPA5, AFDN, TUBB3, PRF1, CCT3, TUFM, GET3, LRPPRC, RTCB, STAT1, UTP14A, RRP1B, MRPS21, DDAH1, SQSTM1, PLOD1, RPL19, SUGP2, ZMYM3, SAE1, SUB1, SRPRA, MTOR, NOP14, HCFC1, EIF3A, LMNA, U2AF1, DNAJB6, SRSF9, MECP2, NDUFAF3, VTN, TIMM50, ZNF687, PITRM1, NT5E, RPS11, C1QBP, PLEKHS1, CDK1, UBA1, RPS15, POR, VPS26B, PSMD14, CALU, RPL31, IFIT1, AIMP1, RHOT2, APEH, SEPTIN9, KRI1, NUP93, ZNF512, SRP14, SNW1, PCBP1, GDI2, ARPC1A, RACK1, HSD17B10, RALY, DST, ACACA, ZNF146, KRR1, MAP7D3, DLAT, PMPCA, UPF1, CYB5R3, AHCY, GNL3L, TPM4, ERP44, H1-10, ME2, TCERG1, CCAR2, PATL1, NONO, POLR2A, NUP54, HUWE1, GAR1, THRAP3, ALYREF, NCLN, HARS1, IGF2BP1, RUVBL1, NSDHL, PGAM5, HDHD5, EIF2S1, UQCRC2, HADHB, CS, RANBP2, RBM27, ACTN1, MRPS31, DIDO1, DECR1, EHD2, MYO1B, ACAA2, VDAC1, NOLC1, G6PD, RPS25, PRPF6, CCT5, PFKP, NAT10, DDX60, NUDT19, PDIA6, DLST, SSR4, ABCE1, MAGT1, SNRPD3, RPL15, GOLGA2, DNM1L, AFG3L2, HELZ2, TBL3, DHX9, EML4, PFKL, KARS1, VCP, GFPT1, FTL, NDUFA8, NDUFA10, AIMP2, GTF2I, CHLSN, HLA-A, ZNF580, SCFD1, RPL6, RCC2, RPS2, SFPQ, FUS, FLNA, NUP107, MCM6, UTP23, LRRC47, ACP1, VEZF1, SMARCA2, XRCC1, DDX21, ACLY, IFIT2, KLC1, VIM, HMGB1, ZFR, RAD51, HSPA8, RPL18A, FRG1, CCAR1, DIAPH1, SPTBN1, MRPS12, OSBPL8, ETFB, RPL17, UGDH, HSPA4, RBM39, SMU1, HSP90B1, SAMM50, OPA1, CCT4, SRRM2, H1-3, PPP1CB, MIF, PAK2, AAAS, NXF2B, GNL2, DDAH2, PKM, SSRP1, MRPS27, STT3B, LUZP1, PTRH1, RPL22, SF3B6, NKRF, ZNF706, PSMC1, XRCC5, PPIG, TARDBP, RECQL, PRKDC, SLIRP, MRTO4, PSMC4, ACAT1, ACOT13, DKC1, PTBP3, PSPC1, USP10, PGM2, PTGES3, LAP3, PRRC2A, FECH, FARSB, MRPL9, PSMA1, RPS24, QARS1, HNRNPD, ATP5PO, MAZ, CPOX, NOP58, RPA2, COPE, PCMT1, LRRC8A, RPS4X, DDX52, APRT, SEC61A1, HYOU1, RBM33, RPS7, TM9SF4, YWHAQ, LMNB2, HP1BP3, MVP, MCM2, DDOST, SNU13, ACADM, PCK2, SENP1, SAMHD1, SRP68, DTYMK, HSP90AA1, MED12, SIPA1L3, ACOT7, SHMT2, MBNL1, BANF1, MCM5, PSMD6, PRDX6, MAGEA10, USP7, NOC3L, TSLIG3B, HSPB1, CIRBP, U2AF2, GATAD2B, ACAD9, FAM76B, PGLS, MRPL45, PLRG1, COPB1, NNT, RPL28, TRIM28, SLX9, PPP1R7, NHP2, PCNA, H1-0, NOC2L, HTRA2, EWSR1, LARP4B, PRKACA, TMX3, GTPBP4, CCT7, ITPR3, MARS1, H1-5, LUC7L, SPG21, NIFK, RPS18, HNRNPA0, WRNIP1, GNB2, EIF4A2, PAICS, RPS23, RPL7A, TOR1AIP1, GPRASP2, TPR, ARPC1B, SMARCD2, EIF4B, CHTOP, TRMT112, LIMA1, ADGRV1, RNF20, NPEPPS, ACTR3, ZNF740, ERF, PRPF3, SMARCA5, SFXN1, SPTAN1, ESYT2, PSMD3, KHDRBS1, UQCRH, IQGAP1, LBR, MRPS25, PFN1, MTHFD1L, TPX2, ASPH, SARNP, CDC5L, GATA6, MBD3, UCHL1, TRMT10C, SNRPD1, MATR3, TRRAP, GEMIN5, FAF2, MTDH, MSH2, RPS19, MRPL22, MYEF2, PRP4K, RPS9, KIF5B, MYH10, NXT2, PARP9, NOP56, FDXR, ACTR2, UQCRC1, PSMC2, ABCF1, PSMC5, FASN, GET4, KDM2A, ATP5F1A, OAS3, CTSB, ATAD3A, DDX10, MCM7, TUBB2A, MTA2, RPL3, EXOSC10, DEK, PRDX1, RBM3, EIF2S2, AUP1, POLR2B, DPYSL3, NCAPH, TBL2, RPF2, NBAS, PHF6, MRPL11, MKI67, SLC25A1, ACTB, TEX10, CTPS1, ARHGEF2, RPL7, FGF2, NDUFS7, TRIM56, TUBB6, MRPL33, CORO1C, TLN1, LIN7C, DDX24, PHB1, MYO18B, BOLA2B, VARS1, CRIP2, XRN2, CSRP2, ISG15, WARS1, ALKBH5, EFTUD2, MRPL15, CLPX, EIF3B, ELAVL1, CEBPZ, HSPA2, PSMA5, VDAC3, HERC5, ERAP1, TP53BP1, MRPL23, KLF4, NDUFS1, RAB21, GPAA1, COMT, IDH3A, GPKOW, MRPL53, DNAJC13, PHGDH, CCDC47, TAP1, EEF1D, SERPINB6, SEPTIN2, RNPS1, EIF4G1, CAPZA1, DPM1, SND1, THEM6, MIA2, NOP2, DHX16, HARS2, MRPS11, EIF4A1, SNX2, DNAJA1, RPN1, PNPLA6, NUP85, CHCHD3, MRPL13, DTX3L, SCP2, TUBB, NSUN5, ARID1A, METTL22, NDUFB4, BCCIP, NUP62, CPSF2, LTA4H, EXOSC3, MRPL46, DYNC1I2, HACD3, POP1, NIBAN2, DDX5, RAB14, SART3, SOAT1, CAMK2G, ARCN1, SNRNP200, FARSA, NUMA1, MYOF, ASPM, ECPAS, HSD17B12, PDE12, PSMD4, AHNAK, FBL, SUPT16H, ZNF512B, HNRNPDL, DDX46, NFKB2, DES, NUP153, CHIC2, RIF1, RAB13, ZNF593, FUBP3, MRPL39, SART1, VDAC2, MYH14, C19orf47, PELP1, RNF40, DDX28, ACTG1, HACL2, DCTN1, SLTM, PTCD3, MRPS9, ATIC, KPNA2, ALDOA, BCKDHA, TACO1, TUBGCP3, PSMD10, TMA16, POGZ, HINT2, MAP1S, AHSA1, ZC3H13, MRPS35, SRSF3, EIF2AK2, UGGT1, AARS2, PCBP2, DNAH8, SNRPA1, NDUFS8, CDC42BPB, NDUFA5, CCDC88A, FLNC, HMGA1, EMC1, EHD1, TCF25, ISOC2, RBM14, CREBZF, PML, ECHDC1, GNL3, COPZ1, TCP1, PFN2, TFAM, USP39, MSH6, UTP6, RIOX1, FIP1L1, DHX38, RFC4, PSMD7, GMPS, TOP1, PPP4R1, ITGA2, HSPD1, NDC1, CDYL, VASP, GIN1, HNRNPL, CPSF4, RAB5C, PTPA, BAG2, LYAR, SUPT5H, ILF3, XPOT, NOP10, POLD1, RRS1, MAP4, DARS1, PHF5A, CSE1L, PLA2G6, PAPOLA, CSRP1, PPME1, RPL12, HMGB2, MICU1, CLPB, PAFAH1B1, SF3B2, NAA15, SUCLA2, DHX15, ATP5F1C, BCAS2, MCU, PPP1R13L, TWF2, HSD17B8, CORO1B, EIF4H, ERLIN1, HNRNPA3, SMN2, NUSAP1, TPT1, RPL8, RPL32, LONP1, ZNF638, NDUFB10, MRPS18B, CAMK2D, LUC7L2, MRPL58, YARS1, RPS12, BUD23, XPO5, ACTN4, CLUH, MRPL30, DDX20, NPM1, AXL, MCM3, GPD2, DSTN, RAB1A, FAM120A, CAPN2, GARS1, ACOT1, TECR, RAB7A, EDC4, PTK2, EIF6, NELFE, DHX30, CGGBP1, GADD45GIP1, PGM3, ARPC2, EMG1, HLA-C, MRPL3, NUP35, ERLIN2, AIFM1, DNAJC10, ATP2B1, PGD, HNRNPH1, TSPYL5, SYNM, CAV1, PDIA3, NOSIP, PARP1, RPL11, RPL14, RPL18, ABHD11, RBM25, DDX6, TARS1, MYO1C, CHCHD1, MACROH2A1, SPTLC1, STAU2, ENO1, ABCA3, MYH9, PDHB, SIN3A, EIF2B5, LRBA, SPATA7, HPRT1, PRPF8, STRBP, SELENOH, MRPL48, ARL6IP4, SERPINH1, RHOC, EIF3D, CPNE1, MORF4L2, HNRNPH3, TXNDC17, RPS3, PCNT, MRPL55, C8orf33, RPS6, LLPH, ALG5, ZC2HC1A, SCRIB, SORD, FLNB, GAPDH, RPA1, DDX39B, RANGAP1, THYN1, RNH1, AK1, RPS16, WBP11, ACIN1, SEC13, FSCN1, S100A10, BRIX1, SRSF1, IARS1, DHCR24, GNB1, DNAJA3, CHD4, RPS6KA3, DOK6, DDX17, SF3B3, NEK9, CAD, STXBP3, LARS1, ACO2, HNRNPA2B1, LLGL1, DBT, HERC2, RPS3A, XRCC6, PTBP1, NUP210, IDH3G, SFXN3, BUB3, TRIM32, CSTF1, ELOF1, ARHGEF1, GDI1, CRIPT, SLC25A5, MRPS14, CPSF3, CNP, ATP2A2, TRMT1, SAFB, PABPC4, RPS14, ACOT9, FDPS, ATP5PD, PLEC, DYNC1H1, TAGLN2, C11orf98, RPL4, MRPS18C, KIF20B, NCAPG, G3BP1, SYNCRIP, HINT1, ANXA1, PRPF40A, PRPF4, PSIP1, SLC25A11, HSPA4L, NUTF2, RPL24, ALB, EXOSC4, RPL38, RSL1D1, PMPCB, HK1, SEPTIN7, RAD21, G3BP2, TSLIG3A, PDLIM7, LIG3, POLR2L, EHD4, HNRNPM, CLTC, SMC3, SARS2, AK2, GNE, DCAF13, TFIP11, GATAD1, BAZ1B, DIS3, MAT2A, H4C16, RTN4, LUC7L3, HSPH1, CCT8, GNAI2, UBR4, MRPL34, YLPM1, TIMM8A, STOML2, RUVBL2, XPO1, PPIB, RPL13, SNRPF, MDC1, SNRPD2, NUP214, PLOD3, RPL35A, RSBN1L, UBA2, RPL35, RBBP7, HLA-B, SLK, SEC24C, MTHFD2, NOL7, DDX23, GNL1, RPL10, SEC31A, SREK1IP1, KPNB1, HSP90AB1, GCN1, PDIA4, LAS1L, MRPS22, CCT2, ITPRID2, SRSF7, NUDCD1, SEC23A, SH3GLB1, KHSRP, NBN, ADNP, YARS2, ACOT2, SLC25A3, ZCCHC8, SEC24A, EIF3G, SUN1, MCM4, UBXN4, NANS, CCT6A, MT-CO2, RPL27, VPS52, ATP13A1, DNTTIP2, PGK1, RPS5, RPL27A, GATAD2A, SNIP1, SF3B5, CAPZB, SLC3A2, TUBB8, MACF1, GOT2, ACSF2, PDS5A, DDX47, RRBP1, EIF3I, RPS27A, UGP2, IDH3B, AP2M1, SAFB2, CTNNB1, COTL1, CPSF1, ETHE1, STAU1, SNRNP27, PHB2, EEF1B2, DDX27, CCDC137, RACGAP1, EEF1G, TWF1, ERH, PRDX3, PSMD2, GFM1, PRPF31, PSMD1, PROS1, NSD2, DICER1, ILF2, IMMT, RPL5, RPL36, DHX36, MCCC1, CLIC1, HADHA, ETFA, ESYT1, HNRNPU, HSD17B4, DDX41, LGALS1, HNRNPK, SHKBP1, RCN2, NDUFS2, TMPO, ALDH18A1, TUBB2B, ADAR, CHMP5, AGPS, NOL6, RBM42, MRPL14, AHCTF1, RPS19BP1, ZC3HAV1, SUGT1, BMS1, GART, GTF3C4, BCLAF1, CMAS, FTSJ3, LDHA, PDHA1, FAU, SMCHD1, PRPF19, ARPC4, AHNAK2, LSM14A, DLGAP5, CHERP, WDR74, DDX56, SNRNP70, SMC2, MRPL57, ZFP57, SF3B1, SMC1A, HNRNPUL1, PSMC3, ZNF384, RPL37A, NUP205, ATAD3B, SLC25A13, SON, NCBP1, LRRC59, WDR1, GTF3C1, CKAP2, MRPS15, TUBA1C, EIF5B, SMNDC1, NUP155, P4HB, RPL23A, VPS35, MRPL17, MPG, ACADVL, AP2A1, DBN1, TRAP1, CTNND1, UBTF, TM9SF3, CARD19, TDRD12, IFIT3, IARS2, MTREX, CFL1, PDCD6IP, NOL9, BCKDHB, RRP12, ACSL3
Column: 12967_2026_7680_MOESM11_ESM.xls-6G2h1299-Unnamed_2

Paper: PMC12882504
